Paper: PMC9582288
Gene lists read by software from the paper's tables and supplementary files (Rummagene). Names were converted to human gene symbols, whatever the organism studied; row order is not kept.

Column: Table_2.DOCX-0-The_gene_list_of_the_FusioncaptureTM_panel
Caption: involved all exons of the ALK gene for any type of ALK fusion detected (**Supplementary Data 2**)  Click here for additional data file
Genes (47): STAT6 KMT2D CHN1 FBXW7 IRF4 H4C9 DDX6 MSN CSF3R ABI1 EML4 NUP98 RARA HOXA3 XIAP BCOR GLIS2 FOXO4 COL1A1 ZMYM2 SKI EGFR AKT3 ROS1 NAB2 SS18 ATF1 TP53 ETV1 FGFR3 CDKN2A IRAG2 PSIP1 NRAS TCF12 PML CCND1 BCL10 SEPTIN6 PAX7 KAT6A MLLT11 TFPT MECOM TTL NFKB2 PDGFRA

Column: Table_2.DOCX-0-The_gene_list_of_the_FusioncaptureTM_panel_1
Caption: involved all exons of the ALK gene for any type of ALK fusion detected (**Supplementary Data 2**)  Click here for additional data file
Genes (50): CDX2 POU2AF1 MEF2D NIN PDGFRB BCR PBX1 LTAP1 LYL1 MTCP1 SS18L1 KRAS GMPS MLLT3 FIP1L1 IRS4 ZNF384 ETV4 NACA DEK HOXA9 CTCF TCF3 TYK2 BCL11A STIL RPL22 TP63 ENTPD1 RB1 CREB1 CCND2 RAB7A ALK NUTM2A PSMB2 CHST11 ATF7IP ABL1 NSD1 HLF TFRC EIF2B1 FCGR2B FOXP1 KDM2B SLAMF7 SEPTIN9 YPEL5 IKZF1

Column: Table_2.DOCX-0-The_gene_list_of_the_FusioncaptureTM_panel_2
Caption: involved all exons of the ALK gene for any type of ALK fusion detected (**Supplementary Data 2**)  Click here for additional data file
Genes (50): FLI1 MUC1 HOXC11 BCL11B TCF7 SLC1A2 ARHGAP26 CIC CAMTA1 PCM1 SERPINA9 MET RABEP1 LASP1 SSBP2 IKZF3 MAF STRN3 NSD2 TLX1 CTLA4 HMGA1 NKX2-1 GPHN FCRL4 CEBPA TPM3 ITK AFDN BIRC3 CCND3 YWHAE OLIG2 ABL2 USP6 FSTL3 PSMB4 PER1 ATG5 CREB3L1 EP300 RBM15 KDM5A EIF4A2 RPN1 NBEA ZNF521 PPFIBP1 ETV5 DENND3

Column: Table_2.DOCX-0-The_gene_list_of_the_FusioncaptureTM_panel_3
Caption: involved all exons of the ALK gene for any type of ALK fusion detected (**Supplementary Data 2**)  Click here for additional data file
Genes (49): PPP1CB EPOR ELF4 RUNX1 CREB3L2 NONO BCL2 LCK PHF1 TPM4 ACSL6 GPI PCSK7 MAFB FUS DGKH BLNK ATIC SET RAD51B NTRK1 OMD HMGA2 HOXC13 TLX3 SNRPD3 KDM6A METRNL FLT3 SYK CIITA CEBPE ZAP70 RCSD1 IL16 CTNNB1 VCP PTCH1 CARS1 ITPKB CD22 SSX1 MYB ETV6 NCOA2 MLLT6 ARHGEF12 TCL1A FER

Column: Table_2.DOCX-0-The_gene_list_of_the_FusioncaptureTM_panel_4
Caption: involved all exons of the ALK gene for any type of ALK fusion detected (**Supplementary Data 2**)  Click here for additional data file
Genes (49): CREBBP BMF TPR PTK2B NTRK2 BCL3 FEV LCP1 SSX2 MME CLP1 CD274 ARID1A ELL FLT3LG NOTCH1 FUT8 SNX29 ADCY9 EWSR1 DNMT3A PRDM1 PICALM HAVCR2 PDCD1 AUTS2 IL21R MYBL1 SETBP1 RUNX1T1 TMPRSS2 CUX1 KDSR JAK1 HOXD11 TAF15 TEC REEP5 ZBTB16 RAF1 EPS15 P2RY8 HNRNPUL1 CBFA2T3 MRTFA CEP85L NDRG1 MALT1 VPS29

Column: Table_2.DOCX-0-The_gene_list_of_the_FusioncaptureTM_panel_5
Caption: involved all exons of the ALK gene for any type of ALK fusion detected (**Supplementary Data 2**)  Click here for additional data file
Genes (49): MN1 BCL6 GAS7 PIM1 LMO1 DAZAP1 TET1 TNFRSF11A FGFR1 SF3B1 NOTCH2 JAK2 ARNT CBFB CD28 AFF1 NSD3 TRIM24 CLTC CRLF2 FBN3 PTK7 NTRK3 PDCD1LG2 MAP2K4 AXL MYC SPI1 BRAF PAFAH1B2 SSX4 NEK6 ELMO1 DUSP22 HOXD13 ERBB2 CHD1 RET IL2RB HERPUD1 FNBP1 TAL1 KIF5B RALGDS MLF1 HOXA10 PRDM16 ZCCHC7 RUNX2

Column: Table_2.DOCX-0-The_gene_list_of_the_FusioncaptureTM_panel_6
Caption: involved all exons of the ALK gene for any type of ALK fusion detected (**Supplementary Data 2**)  Click here for additional data file
Genes (49): CSF1 BTG1 FBRSL1 HEY1 CLTCL1 NUMA1 HOXA11 ERG GATA2 DUX4 DDIT3 TAL2 ASXL1 BCL7A PRRC1 MLLT1 RANBP2 ELN TNIP1 PIM3 RHOH FOXO1 NF1 PDE4DIP IL3 JAK3 SQSTM1 TRIM27 PTPN1 CHIC2 CEP43 SEC31A WT1 NPM1 STAG2 CD79B ZEB2 MBNL1 TFE3 SH3BP5 MYH11 AFF3 CBL BAALC LMO2 HSP90AA1 PAX3 KLK11 MNX1

Column: Table_2.DOCX-0-The_gene_list_of_the_FusioncaptureTM_panel_7
Caption: involved all exons of the ALK gene for any type of ALK fusion detected (**Supplementary Data 2**)  Click here for additional data file
Genes (48): BCL9 FBXW2 NR4A3 KMT2A PLAG1 CNTRL CDK6 PUM1 SH3GL1 STAT5B IQGAP2 TBL1XR1 SRSF3 BTK JAZF1 WWTR1 MLLT10 DDX10 EMC7 MSI2 CHMP2A TRIP11 TFG PRRX1 PAX5 BCAT1 CSF1R SEPTIN5 ASXL2 RAP1GDS1 CCNB3 HIP1 NF2 ETS1 MYH9 HSP90AB1 EBF1 FOXO3 RNF213 FGFR2 LPP NUP214 HOXA13 ZFAND3 PDGFB GLI1 TOP1 AFF4

Column: Table_1.DOCX-0-The_gene_list_of_the_OncoPanscanTM_panel
Caption: her previous surgical tissue specimen using OncoPanscan™ at the Diagnostic Laboratory of Genetron Health (**Supplementary Data 1**)  Click here for additional data file
Genes (15): FLT4 MUTYH PMS2 CHEK2 VHL SMO MDM2 RET IDH2 ESR1 ALK NTRK2 EGFR ARID1A C8orf34

Column: Table_1.DOCX-0-The_gene_list_of_the_OncoPanscanTM_panel_1
Caption: her previous surgical tissue specimen using OncoPanscan™ at the Diagnostic Laboratory of Genetron Health (**Supplementary Data 1**)  Click here for additional data file
Genes (15): NTRK3 VEGFA POLD1 ABCB1 ETV6 IGF1R SOD2 GNA11 ROS1 MET MYC EPCAM ATM CBR3 CSF1R

Column: Table_1.DOCX-0-The_gene_list_of_the_OncoPanscanTM_panel_2
Caption: her previous surgical tissue specimen using OncoPanscan™ at the Diagnostic Laboratory of Genetron Health (**Supplementary Data 1**)  Click here for additional data file
Genes (15): FBXW7 SDHA CTNNB1 PALB2 CDA GNAQ BMPR1A MLH1 EPHA5 POLE ABCC4 XPC NAT2 SRC JAK1

Column: Table_1.DOCX-0-The_gene_list_of_the_OncoPanscanTM_panel_3
Caption: her previous surgical tissue specimen using OncoPanscan™ at the Diagnostic Laboratory of Genetron Health (**Supplementary Data 1**)  Click here for additional data file
Genes (15): PDGFRA STK11 ABL1 JAK2 ERBB2 CDH1 GNAS CYP2B6 BRAF SDHB PTCH1 MLH3 NF1 XRCC1 FGFR1

Column: Table_1.DOCX-0-The_gene_list_of_the_OncoPanscanTM_panel_4
Caption: her previous surgical tissue specimen using OncoPanscan™ at the Diagnostic Laboratory of Genetron Health (**Supplementary Data 1**)  Click here for additional data file
Genes (14): MSH2 SDHC CDK4 TERT KDR NF2 PDGFRB PTCH2 FGFR2 ERBB3 DHFR GGH AKT1 BRCA1

Column: Table_1.DOCX-0-The_gene_list_of_the_OncoPanscanTM_panel_5
Caption: her previous surgical tissue specimen using OncoPanscan™ at the Diagnostic Laboratory of Genetron Health (**Supplementary Data 1**)  Click here for additional data file
Genes (14): BRCA2 TP53 AKT3 CDK6 DNMT3A FGFR3 SDHD NRAS MSH6 PIK3CA KIT PTEN GSTP1 ERBB4

Column: Table_1.DOCX-0-The_gene_list_of_the_OncoPanscanTM_panel_6
Caption: her previous surgical tissue specimen using OncoPanscan™ at the Diagnostic Laboratory of Genetron Health (**Supplementary Data 1**)  Click here for additional data file
Genes (14): PIK3R1 HRAS CDKN2A FGFR4 KRAS SLC22A16 APC RAF1 BRIP1 MTHFR UGT1A1 NRG1 ERCC1 DPYD

Column: Table_1.DOCX-0-The_gene_list_of_the_OncoPanscanTM_panel_7
Caption: her previous surgical tissue specimen using OncoPanscan™ at the Diagnostic Laboratory of Genetron Health (**Supplementary Data 1**)  Click here for additional data file
Genes (14): FLT3 IDH1 PMS1 ARAF MAP2K1 ERCC2 MTR NTRK1 CHEK1 DYNC2H1 SMAD4 BTK UMPS RB1

Column: Table_1.DOCX-1-The_gene_list_of_the_OncofocusTM_panel
Caption: her previous surgical tissue specimen using OncoPanscan™ at the Diagnostic Laboratory of Genetron Health (**Supplementary Data 1**)  Click here for additional data file
Genes (8): PIK3R1 CDH1 ABL1 JAK2 SMARCB1 ERBB2 MPL FLT3

Column: Table_1.DOCX-1-The_gene_list_of_the_OncofocusTM_panel_1
Caption: her previous surgical tissue specimen using OncoPanscan™ at the Diagnostic Laboratory of Genetron Health (**Supplementary Data 1**)  Click here for additional data file
Genes (8): AKT1 SMO MYC PTEN ERBB4 GNA11 CDK4 JAK3

Column: Table_1.DOCX-1-The_gene_list_of_the_OncofocusTM_panel_2
Caption: her previous surgical tissue specimen using OncoPanscan™ at the Diagnostic Laboratory of Genetron Health (**Supplementary Data 1**)  Click here for additional data file
Genes (8): KDR NPM1 ALK SRC ESR1 GNAQ CDK6 PTPN11

Column: Table_1.DOCX-1-The_gene_list_of_the_OncofocusTM_panel_3
Caption: her previous surgical tissue specimen using OncoPanscan™ at the Diagnostic Laboratory of Genetron Health (**Supplementary Data 1**)  Click here for additional data file
Genes (8): STK11 KIT RARA NTRK1 GNAS CDKN2A APC EZH2

Column: Table_1.DOCX-1-The_gene_list_of_the_OncofocusTM_panel_4
Caption: her previous surgical tissue specimen using OncoPanscan™ at the Diagnostic Laboratory of Genetron Health (**Supplementary Data 1**)  Click here for additional data file
Genes (8): CSF1R FBXW7 KRAS RB1 AR NRAS HNF1A TERT

Column: Table_1.DOCX-1-The_gene_list_of_the_OncofocusTM_panel_5
Caption: her previous surgical tissue specimen using OncoPanscan™ at the Diagnostic Laboratory of Genetron Health (**Supplementary Data 1**)  Click here for additional data file
Genes (8): RET ATM CTNNB1 MAP2K1 PDGFRA FGFR1 TP53 HRAS

Column: Table_1.DOCX-1-The_gene_list_of_the_OncofocusTM_panel_6
Caption: her previous surgical tissue specimen using OncoPanscan™ at the Diagnostic Laboratory of Genetron Health (**Supplementary Data 1**)  Click here for additional data file
Genes (8): VHL BCR MET ROS1 PDGFRB DNMT3A IDH1 FGFR2

Column: Table_1.DOCX-1-The_gene_list_of_the_OncofocusTM_panel_7
Caption: her previous surgical tissue specimen using OncoPanscan™ at the Diagnostic Laboratory of Genetron Health (**Supplementary Data 1**)  Click here for additional data file
Genes (7): BRAF IDH2 PIK3CA MLH1 EGFR SMAD4 FGFR3
